Gene lists read by software from the paper's tables and supplementary files (Rummagene). Names were converted to human gene symbols, whatever the organism studied; row order is not kept.

Genes (73): CKAP2L SRSF9 RFC2 SOX13 MIS18A GP1BB KIF19 LIN37 SCRN3 AMD1 ZNF692 GADD45A CYB5R4 WNK1 ADGRF5 RHAG EPHA6 SEH1L RHBDD1 FZD3 PRSS56 BEST1 CEBPZOS ADCK1 PPP1R18 PTPN9 KCNRG SLC16A7 ZNF331 ARHGEF3 NR2E1 GTF2E2 MCAM PRRC2C TMEM120A AGL SLC37A1 ADRA1A CREM PSMD12 CHPT1 IGF1R HCCS BCL11A USP31 PLAA POU4F2 FYN ERMP1 RSL24D1 STN1 CMC2 MBOAT7 ZNF527 UTP18 PODN LYSMD2 SLC13A3 ENPP2 PDE7A ZC3HC1 NCK1 ZNHIT3 TASOR MTAP ZFP36L1 IMMP1L ZBTB49 CLEC3A GALNT3 FOSL2 LMBRD2 GPR21
Column: pbio.2006021.s001.xlsx--5D_RvsL_10days-S1_Table_List_of_genes_differentially_expressed_in_the_retina_of_common_marmosets_exposed_to_-5D_lens_for_10_days
Caption: into 6 genetic networks, were differentially expressed, compared with controls (Fig 2A and 2B; **S1**)  List of genes differentially expressed in the retina of common marmosets exposed to −5D lens for 10 days.(XLSX)  Click here for additional data file

Genes (591): NACAD KMT2D NDUFA1 KLHL26 ATP13A1 CUL3 TACC2 HSPA4L TAF4 ATP1B2 MDH1 OGFRL1 TCP1 RPS8 VPS25 MTCL2 IGBP1 AEBP1 G3BP2 FIGNL1 ARL8A STAT1 AMIGO2 DNAJC2 SLC25A14 TMPO EIF4A3 TRMO MKRN2 THRAP3 SETX MRPS17 SLC12A4 MTFR1 ZNF343 TPGS2 DHX32 NDUFB6 TRIM23 FBF1 COPB2 FBRSL1 GRIN1 ABCB10 ZRSR2 DCK PRRC2A B4GALT3 B3GALNT2 CKAP5 DUSP12 EFCAB14 RXRB NDUFB11 BRAF NDUFAF4 BBS2 TMEM59 ELOVL1 CERS5 HECTD1 CDK14 DEPTOR HSPG2 SBF1 TTLL3 SUDS3 ANKRD33 NOL12 IKZF4 PDLIM1 PJA1 SLC26A7 DET1 GNE RIOK3 SYP AASDHPPT MANF NCOA6 CNST EIF4A1 EIF2B3 STAG1 SRP54 ANKRD13B KLHL7 TMEM74B GNAQ MRPS23 NEK9 INTS4 GMIP LNX1 KDM6B CAPZA2 NR1D1 ACBD5 ZNF618 SHANK1 CTDSPL2 PLRG1 CEP131 ATP8B3 ZNF385A NMRK1 HSF1 GIGYF1 FAXC HAT1 MAPKBP1 NBEAL2 MRPS21 GUCY2F ADAM8 RPRD2 ADAMTSL4 ZNHIT3 USP2 COMMD3 SSH1 MBTD1 BFAR CPE KIF21B AQR MORC3 BEX2 SF3B1 MED13 PSMD9 TLE3 NOTCH2 GALNT1 PSMD8 ZYX TMEM39A PHKB CDC27 KCNAB1 LSM8 EIF4ENIF1 AKIRIN1 JAK1 L3MBTL1 TBC1D14 SPCS2 CLTA DCTN5 NDUFB7 ULK1 RPS27 NIPAL3 ATP10D DLAT TMEM184C RAVER1 NAP1L3 SIPA1L3 ZNF569 CACNA1A LYSMD4 XRN1 CAPN5 RAPGEF1 TIPIN MED29 CCDC50 PNPLA7 NLRX1 PIK3R2 DAAM1 MAST3 PIGY ERH NUS1 CBY1 OAZ2 MRE11 CCM2 GNGT2 OCA2 ARHGEF12 SEPTIN7 BRPF3 LSM7 LTBP3 USP46 SMU1 VPS9D1 AP5M1 CLVS2 DENND1A ELFN2 BSN WASF2 BRIX1 LENG8 GFPT1 FAF2 DCTN6 SNX8 ATXN2L MTDH TMEM161B NFIC PIEZO1 COPS6 CPD ARMCX4 MACO1 ANKRD46 MGRN1 AGFG2 LRRC57 WNK2 ZBTB44 ME3 GPR180 DXO FAM50B PRKAG1 NMNAT1 MAOA NOTCH1 SRPK2 LZTFL1 TXNDC12 ENDOG ATL1 KLHL32 GOT1 SIK2 ATG2B RPA1 FTO ERLIN2 AHCTF1 RANBP3 ATP2C1 UBA5 PABPC1 VPS16 KIF19 THAP3 ICE2 CHD6 SIAH1 ZFHX2 EIF3G ILKAP SLC71A1 SF3B3 TRNP1 MXI1 MIER3 SNX32 CD59 RPL39 CNOT3 HACD3 MRAS RACK1 UBA1 EIF4H PLAG1 ARL16 CASKIN1 COPA CCDC85A PCSK1 HNRNPK BCL2L13 NSA2 GOPC KSR1 TSNAX FBXW7 GRIK5 JAG1 LMAN1L RMND5A SLC2A8 RFNG NELL1 GFM1 RNPEPL1 TMBIM1 CCT7 GDI2 SERTAD2 KMT5B SLC1A3 CRBN KDELR1 ZNF551 RAB11B ARCN1 FKBPL PTPN23 SIX6 ZMIZ1 PIP4P1 FAM199X SETD1B NOTCH3 PSMC3 APBA3 CEP78 SAR1A SRRM1 FBXO3 TTYH3 NLGN2 PAN2 MRPL24 ZSWIM5 U2SURP RCN2 TIGD4 RPL21 PLXNB3 ANKIB1 SLC17A7 SEZ6 CHIC2 HSPA9 LRCH4 FSTL4 GTF3C5 PIGV XPNPEP1 ADH5 LAMA5 STON2 LAMC1 CHERP DFFA MBNL1 CAP1 TMEM245 PTPRZ1 SCG2 RCAN1 ZNF830 CAMTA2 SOCS6 KCNK1 ICA1L KCNC3 NDUFA8 ZNF607 PRR12 GREM2 HBS1L CARF CALM2 VDAC1 MRTFA POGLUT1 NFYA CHUK SELENOF TIMM17A HAUS2 LRP5 ATXN7 HDHD2 RABGGTA UTP3 XBP1 SCRIB ACTR8 ALG3 CCT8 RNF181 TOX4 FRMPD4 DGKE SELENON WIZ NDUFC1 MAP2K4 EXOC1 COL4A5 SLC9D1 GTF2B FBXO38 THUMPD1 UBE2Q1 SNURF ZNF674 KCTD3 NBR1 TNS2 MORF4L2 ZNHIT1 ATN1 SART1 RBBP5 CIC XRCC5 ZNRF2 SLU7 MLXIP SLC25A51 OBI1 SIRT4 TRPT1 PTCH1 ZMYND11 SKA2 COPS7A RGL1 AP2A1 SCAMP4 GPAM RCBTB1 CITED1 TTI1 SLC2A4RG CCDC43 LRIG3 HAUS1 PARP1 IMPA2 RECQL5 TBCD IFT46 PSPC1 PLD5 ARHGAP33 TTC21B EIF2S2 DAD1 ELK3 SCAPER CADPS ACBD3 SNRPD2 FBXO9 VPS35 ALAS1 AHCY KEL GPN1 TRAPPC13 PICK1 MSRA CASZ1 KDM3B SGSM3 YTHDC1 ZBTB45 PTPRS RAB6A CNRIP1 SBNO1 RPL23 ABCE1 CFAP52 MAP1S RPL10 CHMP7 DDX23 ITCH MTCH2 SRRM2 ANAPC16 PRRT1 FXYD6 ENG TTC19 NDUFS3 SEC31A MPP4 MYO9A VWA5B2 NAA38 CHN2 DMPK MPC2 ALOXE3 PHRF1 ADGRB1 PSMA7 BICRA CELSR2 EMC3 SNAPC4 SKP1 PSMD14 SSB POLR3GL DNAJC25 TCEAL1 NDUFB9 NSD1 DPH7 NAPG CNGA3 FUS UBE2I PPP2CA CINP AMDHD2 RPN1 FAABTP EIF3J SEC22B PSAT1 MYO1B SEC11A AKR1C1 REXO1 TUBB4A SLC9A1 PRIM2 ARF6 JADE1 RAB8A TRAPPC6B TCEAL5 RLIM PHTF2 TMEM18 SF3B6 ZBTB38 ACSL6 SNRPD1 ZC3H8 CCT5 CD164 CDK5R2 ABCA2 TAF1C ATXN7L1 CDC25A RMDN1 PTP4A3 STARD3NL RTF2 CLDN15 TEX2 SECISBP2L ZC3H11A AAGAB NFIX CMIP AIMP1 NUP93 CYP27A1 MRPL17 PGRMC1 ITGAV MTSS2 CCT6A RANBP6 HTATSF1 HSPA8 TXNL1 RBM22 ALDH7A1 TMED7 CA10 COPS2 SHARPIN CLIP1 ZNF146 ALDH6A1 RAP1GDS1 LAMP2 ARID1A SOD1 REPS1 CACNA1H TESK1 ALDH2 IMPG1 VPS29 PFDN1 ZNF558 DECR1 NOL8 ZNF568 PGBD4 NFYB GRB2 SAFB IPO5 SPPL2A
Column: pbio.2006021.s004.xlsx-5D_RvsL_5weeks-S4_Table_List_of_genes_differentially_expressed_in_the_retina_of_common_marmosets_exposed_to_5D_lens_for_5_weeks
Caption: were organized into 17 genetic networks (Fig 2E and 2F; S2 and S6 Tables; S2–**S4**)  List of genes differentially expressed in the retina of common marmosets exposed to +5D lens for 5 weeks.(XLSX)  Click here for additional data file

Genes (5): FUS NSA2 OGFRL1 VPS16 PIK3R2
Column: pbio.2006021.s017.xlsx-Overlap_5D_10_days___5D_5_wee-S17_Table_Genes_differentially_expressed_in_the_retina_of_common_marmosets_both_after_10_days_and_after_5_weeks_of_exposure_to_5D_lens
Caption: three genes (PIK3R2, OGFRL1, and NSA2) exhibiting differential expression in opposite directions (Fig 4B; **S17 Table**)  Genes differentially expressed in the retina of common marmosets both after 10 days and after 5 weeks of exposure to +5D lens.(XLSX)  Click here for additional data file

Genes (373): SLC17A3 GPR15LG TEP1 TMED3 CAPN1 GABRR2 BLID GHITM ALPP GNL2 QKI TMEM98 MEGF11 RRAGD DCP1B OR2AP1 RELA ATXN10 ZNF652 TIGD1 DNAH9 ZMAT4 KCNQ4 SCO2 PPFIA2 PHOSPHO1 IRF4 SHPRH TRIL ANGPTL2 MMP10 RBFOX1 EXOC6 PLOD1 PPP1R17 PROSER2 ENTREP1 HAT1 B4GALNT2 C1QTNF9B MAOA SMARCC1 AGPS DLX2 RPS6KL1 TFAM DNAH11 LRRC4C SLC25A45 GNGT2 NCAPH2 ADCY1 TNKS MAP2K1 AASDHPPT MSRA DYNC1H1 DEPDC4 GMFB MANEAL ARSK CACNA1S GGCT CPVL EPGN MMP13 PACRG PDE10A PXYLP1 MED1 BMP2 SIPA1 HGF KREMEN1 PPP1R9A MINDY4 GDF11 RNASEH2C TOB1 ARHGAP18 TTC21B JMJD7 BIN2 ACMSD ZNF644 MMP27 ZNF14 LRFN5 PLEKHG4 SLC12A1 SEC23A ZBTB21 AGRN SCAF11 LMBRD1 PNMA2 TCF7L2 CHRND BLOC1S1 EHBP1L1 ZNF70 MRPL13 ANKRD12 TJP2 MMP12 RASA2 CTSH CR2 ANKRD34C DUT SARNP POLA2 DPF2 CYP26C1 MMP19 GALNT3 APLP2 ACTC1 RGS3 CHDH MMP20 FILIP1L AP5B1 CAV1 CLYBL SAMD4A ACP1 PCNX3 GJD2 MEAF6 DNAJC14 ORMDL2 JAZF1 DENND6A ZYX DNALI1 ERI1 FKBP14 PDE12 SFRP1 FRMD8 FAM89B PTBP3 CRHR2 MYO1D DDX54 EXT2 AREG AIRIM ZNF407 PTPRQ C14orf39 CNDP1 CNDP2 SELENOK PRSS56 INMT SIX6 CREB5 CYP26A1 RORB CFAP299 C18orf63 TBC1D23 RNF220 CAMSAP2 ETNPPL IGF2BP1 PLEKHA8 ADCYAP1R1 FBN1 ZNRD2 EPHA10 CACNA2D1 GK2 MMP8 TMTC2 KCNMA1 SGSH BICC1 KBTBD3 A2M INAVA SLC30A10 EME1 GRM6 CD63 NEUROD6 DIS3L TYMP CNIH1 MTBP MRPS27 ENPP7 EIF4E2 CD55 CSMD2 SNX32 PRR15 HOXA2 OR6C4 TACC3 MTURN MAML2 AQP1 EFHD1 THADA TIPIN CCNB1 ANKS1B ZC3H12A FXN PZP SLC25A12 MMP3 P3H2 SPACA3 TSC22D2 OVOL1 CHD7 ADAMTSL1 NOD1 CACNA1F SNIP1 GPR25 SCRN1 TMPO RASSF6 PCCA GIP AACS GHRHR SRSF12 LRIT1 SETMAR SCYL1 KIF21B CDC42EP2 MFGE8 ITGA7 C4BPA MET GOLGA8B SLC14A2 CDHR1 ZWILCH FREM1 PRKG2 SCN3B MSANTD4 ZIC5 CDKN3 CTNND2 CACNA1D BMP3 SHISA6 FLT3 SUMF1 SLC22A3 MIPEP OR51V1 TOX CA8 DLG2 ECEL1 CYBRD1 ARID2 CASS4 PHF2 BLTP3B TGIF1 PPM1A CPA4 RALGPS1 ANTXR2 LTBP3 DIS3L2 WIPF3 FAT2 CHN2 UBE2D1 PNRC1 ACTR8 SPDYC PAX6 ACTR6 UMODL1 CCSER2 METAP1D TMT1B GLA WNT7B GRIA4 BMP4 PM20D2 LAMA2 RAB2A CAPZA2 C22orf31 EREG ITPRID1 SH3YL1 C1orf94 THAP5 MRE11 MTHFD2L SIRAL2 BSG SCYL2 ABI3 AQR RDH5 RSPO1 FAM241A KCNK7 KAT5 CMSS1 PRKACG DLX1 RASGRF1 SSH2 QTMAN ZEB2 ZNRF2 ZIC2 OR10P1 MINDY2 CDCA8 PIP5K1B CHRNG ACAN UBE2J1 RGR PDE1C PMPCB SNTB1 KCNQ5 PDE11A IL17RB TIGD3 EMID1 ABCG1 CNTLN GABRR1 ZNRF3 SPATA13 ALPG PTPRR MAP3K11 PLA2G4B ASIC2 FAM161A FTSJ3 MMP1 TMPRSS6 SH3GL2 ALKAL2 MYOF EFNB2 HAPLN3 LRIT2 KCNJ2 ALPI PPP1R3B CGRRF1 DIPK1C IFT70A SLC7A13 SACK1H ZBTB38 RBFOX3 IGF1 ELP4
Column: pbio.2006021.s021.xlsx-Candidate_Genes_-200_kb-Unnamed_1
Caption: genes located within QTLs found to be associated with myopia in the human population (**S21 Table**)  List of myopia candidate genes located within critical chromosomal regions identified by human linkage studies or within 200 kb of the SNPs found by GWAS.GWAS, genome-wide association study.(XLSX)  Click here for additional data file

Genes (19): CAPZA2 MEAF6 MAOA TIPIN KIF21B HAT1 MRE11 LTBP3 SNTB1 PDE10A PTBP3 ACTR8 GNGT2 TMPO ZYX AASDHPPT SIX6 MSRA AQR
Column: pbio.2006021.s022.xlsx-Myopia_Loci-Unnamed_3
Caption: genes identified in this study were localized within 24 human myopia QTLs (Fig 6; **S22**)  Human chromosomal loci linked to myopia and candidate genes differentially expressed in marmosets exposed to +5D or −5D lenses.(XLSX)  Click here for additional data file

Genes (45): ZNF584 ZNF438 FUS MCPH1 VPS16 PIK3R2 MARCHF1 HSPBAP1 EFCAB8 KRTCAP3 QDPR FBXL4 PPDPF RBM4B ZNF630 NOVA1 FAR1 METTL15 GJC1 ZFP91 MAP3K2 RFX2 RBMS2 RAD54L ZNF45 ZNF75A RFC1 NSA2 ZFP36L1 P2RX5 SMIM11 SEPTIN10 AAK1 CCDC86 SMIM15 OGFRL1 CYP20A1 LINS1 FAM184A DDX20 BCAP29 CDK18 CTNS HMGN5 CBLL1
Column: pbio.2006021.s003.xlsx-5D_RvsL_10days-S3_Table_List_of_genes_differentially_expressed_in_the_retina_of_common_marmosets_exposed_to_5D_lens_for_10_days
Caption: into 4 genetic networks, were differentially expressed after 10 days (Fig 3A and 3B; **S3**)  List of genes differentially expressed in the retina of common marmosets exposed to +5D lens for 10 days.(XLSX)  Click here for additional data file

Genes (12): ULK1 ANAPC16 NOTCH2 STARD3NL TRIM23 RCBTB1 ZC3H11A PPP2CA COMMD3 MTCH2 ACTR8 CUL3
Column: pbio.2006021.s020.xlsx-Overlap_-5D_5_weeks___5D_5_wee-S20_Table_Genes_differentially_expressed_in_the_retina_of_common_marmosets_both_after_exposure_to_-5D_and_5D_lenses_for_5_weeks
Caption: functions and canonical pathways affected in the different experimental groups (Figs 4 and 5; S9–**S20**)  Genes differentially expressed in the retina of common marmosets both after exposure to −5D and +5D lenses for 5 weeks.(XLSX)  Click here for additional data file

Genes (234): THUMPD3 TRIP4 MIA2 NUP35 RAP2A SKIC8 RFX3 NAMPT COMMD3 GLUL UBE3A PANX1 MANBA RAB14 SURF2 TEC RNF112 DAGLB PCDHA10 SDHD NFU1 KATNA1 PDS5B URI1 MCAM NCOA2 NCLN NDUFV2 GMCL1 RHOJ PDE3B YAE1 TMCC2 YWHAH ZC3H11A FRA10AC1 IRF7 TMOD2 POLR2H ZNF277 FAM120A HIP1 SCRN2 CYP51A1 HEPACAM MKRN3 PAXBP1 KDELR2 FAM149A EBNA1BP2 EZH2 EIF3H TRIM2 GPR84 UBAC2 TAS1R2 LRP2 ZNF615 DARS2 PPP1R3C TRIM23 F2R PIGO FIG4 SLC38A1 PPP1R35 DNAJC30 OTUD1 NFKB1 UBA2 AMMECR1 TM4SF18 FAM167A NASP SPAG6 MAP2K7 CERS6 RNF215 PRKAR2A TMEM109 WDR43 CPNE8 RCBTB1 ANKRD29 UVRAG ANAPC16 RRAGC TASP1 IP6K2 TOMM22 CHMP4B ZC3H12B LRBA BEX5 PDIK1L CREM PLPP1 HIBCH ZBTB33 SLBP DR1 MBD3 CDC123 CCDC148 CAVIN1 MSTN PTBP3 AASDH CPPED1 DHX37 GRIA3 ZFPM2 IMPG2 NPVF MFF ZNF256 BLTP1 WHAMM NUP58 MEAF6 PRSS56 MTCH2 PAQR6 CPNE3 VPS13B DBP KCTD8 SOBP SLCO1C1 PAPOLG DISP2 ZDHHC13 REV1 HELB PPP2CA RER1 UMPS TERF2 KLHL14 HSF2 NETO2 CHTF8 WDR73 MAPKAPK5 SDCCAG8 CHCHD4 PDE6C MACROD1 MTX3 RANBP1 MICAL2 SNTB1 SRPK1 FOXO1 GAR1 C1GALT1C1 TRMT11 STARD3NL TENT5C TRIL CRISPLD2 COLGALT2 PXYLP1 ZNF529 GRHL1 HDAC4 ZNF432 CALM1 LAMP1 ACTR8 STK40 ZNF267 YPEL5 CDK19 SNRNP27 DLG5 RAB9B TXNDC11 TFAP4 ABHD13 SAMM50 PKDCC NHSL3 UVSSA SEPHS1 STX7 TESK2 PDE6D ARMC2 NKAP ZNF503 UBTD1 RFX2 FTSJ1 NOL11 ULK1 CHRND PTGR3 OSBPL9 MAGEH1 TM9SF3 ZNF10 CDC42 FGF1 UPF2 NWD1 PDE10A HDGFL2 RASGRP1 DAP CASP6 ANO6 TMEM50A XK PPCS GALNT15 USH1C ID4 CUL3 PRPF4 RCAN3 NOTCH2 CDH18 CARNMT1 MYBL1 AKAP7 CSNK1G1 AMOTL2 KPNB1 AMZ2 FZD8 CLEC3A FSTL3 HTR1B
Column: pbio.2006021.s002.xlsx--5D_RvsL_5weeks-S2_Table_List_of_genes_differentially_expressed_in_the_retina_of_common_marmosets_exposed_to_-5D_lens_for_5_weeks
Caption: controls, and these genes were organized into 17 genetic networks (Fig 2E and 2F; **S2**)  List of genes differentially expressed in the retina of common marmosets exposed to −5D lens for 5 weeks.(XLSX)  Click here for additional data file

Paper: PMC6177118
